Source: Rummagene, which extracts columns of genes from supplementary tables. Genes are given as human symbols even where the study used another organism, and not in the table's order.

Genes (6): CLEC2D, KLRB1, CLEC1A, KLRF1, ITGB7, CLEC1B
Column: oncotarget-09-17014-s003.docx-0-Supplementary_Table_3_Predicted_functional_partners_proteins_1
Caption: The results from both platforms are listed for each of the 15 genes in **Supplementary Table 3**

Genes (52): BATF3, BRCA1, ATF7, HSF4, KIFC3, KRTAP10-3, AKT3, HSFX1, ATF2, ATF4, CAMK2B, APPBP2, CAMK4, HSFY2, KRT40, ATF1, EP300, ADAMTSL4, CAMK2G, FOSL2, FOSL1, COL8A1, CRTC2, KRTAP10-7, FOS, AKT2, JUND, CREM, EFEMP2, BACH1, GSK3B, CREBBP, HSF2, CSNK2A2, EWSR1, KRTAP10-8, CAMK2A, JUN, KRTAP10-5, CREB5, ARIH1, CREB1, JUNB, CAMK2D, KRT15, KRTAP10-1, HSF1, KRTAP10-11, HSFY1, AKT1, HSFX2, CHD5
Column: oncotarget-09-17014-s003.docx-0-Supplementary_Table_3_Predicted_functional_partners_proteins_3
Caption: The results from both platforms are listed for each of the 15 genes in **Supplementary Table 3**

Genes (46): PPP1CB, MAPK3, TRAF2, RBPMS, MAPK1, MAP9, PRKX, PRKACG, RPS6KA4, KRTAP5-9, RIMBP3, MGAT5B, MTUS2, PPP1CC, KRTAP9-4, PRKG1, SPRY1, PRKCB, PRKCG, SRF, KRTAP3-2, PRKACA, MAPK8, KRTAP4-12, PRKG2, PPP2R2D, TSGA10, PRKACB, MDFI, RGS20, RPS6KA5, KRTAP10-9, CREB5, MAPK10, PRKCA, MAPK14, KRTAP4-2, MAPK12, PPP1CA, KRTAP5-6, TRIM23, LGALS13, KRTAP9-2, LGR4, TRIP6, MLLT6
Column: oncotarget-09-17014-s003.docx-0-Supplementary_Table_3_Predicted_functional_partners_proteins_4
Caption: The results from both platforms are listed for each of the 15 genes in **Supplementary Table 3**

Genes (10): CTNNB1, DVL1, FRAT1, AMER1, FOXO1, CREM, BYSL, CSNK1A1, CDC42, AXIN2
Column: oncotarget-09-17014-s003.docx-0-Supplementary_Table_3_Predicted_functional_partners_proteins_5
Caption: The results from both platforms are listed for each of the 15 genes in **Supplementary Table 3**

Genes (9): GSK3B, PER2, CSNK1A1, RHOB, GLI1, MAP3K1, NFATC2, GLI2, RIOK2
Column: oncotarget-09-17014-s003.docx-0-Supplementary_Table_3_Predicted_functional_partners_proteins_6
Caption: The results from both platforms are listed for each of the 15 genes in **Supplementary Table 3**

Genes (14): YWHAQ, TUT1, ZNF705B, CSNK1A1, YWHAG, ZNF705G, YWHAH, YWHAZ, SPECC1, ZNF705D, TSR1, YWHAB, SFN, UBC
Column: oncotarget-09-17014-s003.docx-0-Supplementary_Table_3_Predicted_functional_partners_proteins_7
Caption: The results from both platforms are listed for each of the 15 genes in **Supplementary Table 3**

Genes (32): CXCL9, GRK6, CXCL11, CCL11, CXCR4, GNA13, ARRB1, CXCR5, CXCL12, CCL5, CCL21, ITCH, CCL27, CXCL8, GNAQ, ARR3, CCL19, GRK3, CXCL1, ARRB2, CHRM4, CXCR2, JAK2, CHRM2, ITIH4, CCR5, CXCL10, CDC42, GNAI1, LCK, CXCL13, CCL25
Column: oncotarget-09-17014-s003.docx-0-Supplementary_Table_3_Predicted_functional_partners_proteins_8
Caption: The results from both platforms are listed for each of the 15 genes in **Supplementary Table 3**

Genes (7): PTPN11, NPY, VAV1, NPY2R, PMCH, CXCR4, STAT2
Column: oncotarget-09-17014-s003.docx-0-Supplementary_Table_3_Predicted_functional_partners_proteins_9
Caption: The results from both platforms are listed for each of the 15 genes in **Supplementary Table 3**

Genes (40): ATP7A, CASP4, EIF4A2, EIF4E2, EIF4A3, ISG15, EIF3H, HERC5, EIF4EBP3, CASP8, CASP3, CASP2, EIF4G1, EIF4E1B, BCL2, EIF3A, DAP, EIF2S3, CASP5, EIF4G3, AP5B1, EIF3F, EIF4E3, CASP9, CEP63, ARIH1, CASP7, CASP10, EIF1, EIF4G2, EIF5, CASP1, EIF2A, EIF2S1, EIF2S2, EIF4B, EIF4E, EIF3J, EIF4A1, CASP6
Column: oncotarget-09-17014-s003.docx-0-Supplementary_Table_3_Predicted_functional_partners_proteins_10
Caption: The results from both platforms are listed for each of the 15 genes in **Supplementary Table 3**

Genes (12): POLDIP3, MKNK1, PTBP1, UBE2L6, EIF4G2, NCBP1, RAB7A, MKNK2, PTBP2, TP53, UBC, SLIRP
Column: oncotarget-09-17014-s003.docx-0-Supplementary_Table_3_Predicted_functional_partners_proteins_11
Caption: The results from both platforms are listed for each of the 15 genes in **Supplementary Table 3**

Genes (38): CYFIP2, LILRA6, ARPC3, MYH2, BAIAP2, PIK3R1, FCGR3A, PIK3CA, ELMO2, MYO1C, FGR, ACTB, FCGR2A, ELMO1, ARPC1A, CD3G, ITGB2, CRK, ACTR3, PIK3CB, ARPC2, DOCK1, BCR, IFNG, ABI1, PAK1, FCGRT, NCKAP1, APCS, LYN, LAT, ITGAM, FYN, HCK, BLK, ACTR2, ARPC5, CRP
Column: oncotarget-09-17014-s003.docx-0-Supplementary_Table_3_Predicted_functional_partners_proteins_12
Caption: The results from both platforms are listed for each of the 15 genes in **Supplementary Table 3**

Genes (13): FCGR2A, UBC, RAC1, YES1, VAV2, VAV3, SYK, VAV1, SRC, TLR4, WASF2, PLCG2, PLCG1
Column: oncotarget-09-17014-s003.docx-0-Supplementary_Table_3_Predicted_functional_partners_proteins_13
Caption: The results from both platforms are listed for each of the 15 genes in **Supplementary Table 3**

Genes (24): LAMA5, AGT, CHRM1, DAG1, ASS1, GIT1, GRK2, ITGA1, GIT2, ARHGEF6, LAMA2, DMD, AGRN, ILK, ARF1, ITGB1, LAMA3, CHRNA1, CDC42, ACTA1, ARF6, ARHGEF7, CTTN, FYN
Column: oncotarget-09-17014-s003.docx-1-Supplementary_Table_3_Predicted_functional_partners_proteins
Caption: The results from both platforms are listed for each of the 15 genes in **Supplementary Table 3**

Genes (20): LAMB1, PAK1, LAMC1, NCK1, PAK3, RAC1, LAMC2, PAK5, PAK4, LAMB2, PTK2, PAK6, NBN, LAMB3, LAMC3, RAPSN, GIT2, NCK2, PAK2, PXN
Column: oncotarget-09-17014-s003.docx-1-Supplementary_Table_3_Predicted_functional_partners_proteins_1
Caption: The results from both platforms are listed for each of the 15 genes in **Supplementary Table 3**

Genes (5): UTRN, TGFB1I1, GIT2, SRC, YES1
Column: oncotarget-09-17014-s003.docx-1-Supplementary_Table_3_Predicted_functional_partners_proteins_2
Caption: The results from both platforms are listed for each of the 15 genes in **Supplementary Table 3**

Genes (6): HMGCL, CPNE7, MS4A7, MS4A4A, SLC35F6, MS4A1
Column: oncotarget-09-17014-s003.docx-1-Supplementary_Table_3_Predicted_functional_partners_proteins_3
Caption: The results from both platforms are listed for each of the 15 genes in **Supplementary Table 3**

Genes (38): IRF1, PAX2, PRMT5, RBPJ, HDAC2, ELL2, EHMT2, JUN, IRF4, MTA3, ALDH1A1, IL5, PRDM1, POU2AF1, HDAC1, IL21, CD99, IDO1, DKK1, PAX5, BACH2, ETS1, LGALS3, IFNL1, IFNA1, MYC, MYH6, AHR, MIF, IRF5, OTX2, IRF2, NLRP12, CIITA, KDM1A, FOS, GZMB, PRMT7
Column: oncotarget-09-17014-s003.docx-1-Supplementary_Table_3_Predicted_functional_partners_proteins_4
Caption: The results from both platforms are listed for each of the 15 genes in **Supplementary Table 3**

Genes (14): VSX2, TLE1, PRDM1, SUMO1, XBP1, TBX21, SPIB, TOP3B, TLR2, STAT5A, SPI1, STAT5B, TP53, SDC1
Column: oncotarget-09-17014-s003.docx-1-Supplementary_Table_3_Predicted_functional_partners_proteins_5
Caption: The results from both platforms are listed for each of the 15 genes in **Supplementary Table 3**

Genes (26): GPX6, CAT, ABRA, GSR, GPX8, ACLY, GPX3, GLRX2, DNAJC10, FOXO3, GPX4, PRDX3, ATOX1, FANCG, FANCA, MAPK3, GPX1, LRRK2, GPX2, GPX5, GAPDH, HFM1, IKBKB, GLRX, FANCC, GPX7
Column: oncotarget-09-17014-s003.docx-1-Supplementary_Table_3_Predicted_functional_partners_proteins_6
Caption: The results from both platforms are listed for each of the 15 genes in **Supplementary Table 3**

Genes (26): P4HB, NME8, PARK7, TXNRD1, PDIA2, TXNDC8, TXNRD2, UROD, TXNRD3, SOD2, SPEN, SRXN1, MAX, PDIA3, UBQLN4, TXN2, MYC, TXNDC2, RPS6KC1, UBC, SOD3, PRDX5, RNASET2, PSME1, TXN, PRDX3
Column: oncotarget-09-17014-s003.docx-1-Supplementary_Table_3_Predicted_functional_partners_proteins_7
Caption: The results from both platforms are listed for each of the 15 genes in **Supplementary Table 3**

Genes (10): CDH3, SDCBP, CD63, CD6, CDK2AP1, CSPG4, CDH1, CYP7B1, CA8, CADM1
Column: oncotarget-09-17014-s003.docx-1-Supplementary_Table_3_Predicted_functional_partners_proteins_8
Caption: The results from both platforms are listed for each of the 15 genes in **Supplementary Table 3**

Genes (14): EPHB2, EFNB1, EFNB2, FZD1, FZD2, FZD8, GPR37, GRIK1, GRIA1, FZD3, GRIK2, FZD7, SDCBP, GNG10
Column: oncotarget-09-17014-s003.docx-1-Supplementary_Table_3_Predicted_functional_partners_proteins_9
Caption: The results from both platforms are listed for each of the 15 genes in **Supplementary Table 3**

Genes (8): MMP11, IL5, PENK, PICK1, SDCBP, NF2, NFASC, IL5RA
Column: oncotarget-09-17014-s003.docx-1-Supplementary_Table_3_Predicted_functional_partners_proteins_10
Caption: The results from both platforms are listed for each of the 15 genes in **Supplementary Table 3**

Genes (14): SNTA1, PTPRJ, STX1A, SDC4, RAB5A, SDCBP, TGFA, DENND2B, SLC6A5, SDCBP2, SDC2, SDC1, SOX4, SRC
Column: oncotarget-09-17014-s003.docx-1-Supplementary_Table_3_Predicted_functional_partners_proteins_11
Caption: The results from both platforms are listed for each of the 15 genes in **Supplementary Table 3**

Genes (30): HMGCS1, SPG21, MAST2, L1CAM, GSK3A, PRPS1, MAST4, MAGI3, CYP7B1, DDHD1, PNPLA6, CD4, ERLIN2, MAGI2, AP5Z1, PTEN, CTDSP1, NPTN, SEMA6D, MAST3, DHX40, CTDSPL, CTPS2, NIPA1, MORN3, FAM114A1, DTX3L, MAST1, FA2H, OAT
Column: oncotarget-09-17014-s003.docx-2-Supplementary_Table_3_Predicted_functional_partners_proteins
Caption: The results from both platforms are listed for each of the 15 genes in **Supplementary Table 3**

Genes (10): ZFYVE26, UBC, SPAST, RSKR, SPG11, SPART, YLPM1, SPG21, SPG7, TNFSF12
Column: oncotarget-09-17014-s003.docx-2-Supplementary_Table_3_Predicted_functional_partners_proteins_1
Caption: The results from both platforms are listed for each of the 15 genes in **Supplementary Table 3**

Genes (29): CTTNBP2, APC, CCT7, BMP2, MOB4, STK26, GIPC1, MAP2K7, CALM2, CCT3, MAPK8, CCT5, CCT4, HEATR5A, MAPK9, FGFR1OP2, JUND, JUNB, CCT8, CCT2, CALM1, BMP4, STRN3, CTTNBP2NL, JUN, MOB1A, MAPK10, MOB1B, CCT6A
Column: oncotarget-09-17014-s003.docx-2-Supplementary_Table_3_Predicted_functional_partners_proteins_2
Caption: The results from both platforms are listed for each of the 15 genes in **Supplementary Table 3**

Genes (23): PDCD10, STK3, STRIP1, STRIP2, TRAF3IP3, STRN, PPP2CA, PPP2CB, RASSF3, PGAM5, TCP1, ZRANB1, STK25, STRN3, STRN4, UBC, PTPA, SIKE1, PPP2R1B, SLMAP, STK24, PPP2R1A, PPP2R2A
Column: oncotarget-09-17014-s003.docx-2-Supplementary_Table_3_Predicted_functional_partners_proteins_3
Caption: The results from both platforms are listed for each of the 15 genes in **Supplementary Table 3**

Genes (39): FAF1, DPM2, CENPB, EGLN3, EXOSC10, PAGR1, SLC12A2, H4C1, CARS1, PTPRN, PPM1G, BRINP3, RANBP3, PPAT, INSRR, SEC23A, RO60, LINS1, MIS18A, DYNC1H1, INSR, ADPRS, PUF60, CR1, GFPT1, HIRIP3, GEN1, SF1, HSPA4, IGF1R, RGS18, B3GALT2, RAB11FIP5, ATXN3L, ATXN3, ACE, GAD2, GLRX2, CALR
Column: oncotarget-09-17014-s003.docx-2-Supplementary_Table_3_Predicted_functional_partners_proteins_4
Caption: The results from both platforms are listed for each of the 15 genes in **Supplementary Table 3**

Genes (13): UBC, TRIM21, ZSWIM2, TEP1, STX2, UCHL5, SSB, RO60, USP4, SNRNP70, USP15, XPO7, TMSB10
Column: oncotarget-09-17014-s003.docx-2-Supplementary_Table_3_Predicted_functional_partners_proteins_5
Caption: The results from both platforms are listed for each of the 15 genes in **Supplementary Table 3**

Genes (20): PANK4, NIT1, MCM3, EPDR1, NAMPT, ATE1, NMNAT2, ALS2, PUS7, NMNAT1, NAPRT, VNN2, ITGB2, GRTP1, RGS13, GMPS, PANK3, LNX1, MYB, NMNAT3
Column: oncotarget-09-17014-s003.docx-2-Supplementary_Table_3_Predicted_functional_partners_proteins_6
Caption: The results from both platforms are listed for each of the 15 genes in **Supplementary Table 3**

Genes (10): RHBDD2, THEMIS2, SULT1C4, VNN2, STX7, SULT1C2, TRIM15, SRY, UAP1, SERPINE2
Column: oncotarget-09-17014-s003.docx-2-Supplementary_Table_3_Predicted_functional_partners_proteins_7
Caption: The results from both platforms are listed for each of the 15 genes in **Supplementary Table 3**

Genes (10): SPG21, CXCR4, SDCBP, CLEC2D, PRDM1, VNN2, GIT2, FCGR2A, PRDX3, MS4A7
Column: oncotarget-09-17014-s004.docx-0-Supplementary_Table_5_ROC_curve_analysis_assessed_by_microarray_time-course_data
Caption: Receiver Operating Characteristic (ROC) curve analyses, using the time series values obtained by microarray (**Supplementary Table 5**)

Paper: PMC5908302
